Source: Rummagene, which extracts columns of genes from supplementary tables. Genes are given as human symbols even where the study used another organism, and not in the table's order.

Genes (6): CDX2, KRT7, MUC1, MUC2, MUC5AC, MUC6
Column: v1.xml-TABLE_1-Antigen

Paper: PMC3168573
